Paper: PMC8213733
Source: Rummagene, which extracts columns of genes from supplementary tables. Genes are given as human symbols even where the study used another organism, and not in the table's order.

Column: 41467_2021_23974_MOESM3_ESM.xlsx-Fig_1a-Unnamed_20
Genes (7): FOXD1, POU5F1, FOXM1, FOXN4, AR, FOXD4, NKX2-5

Column: 41467_2021_23974_MOESM3_ESM.xlsx-Supple_Fig_2c-OCT4_ChIP
Genes (7): KLF15, UAP1, NDRG1, FZD5, IGF1R, GAPDH, RHOU
